Source: Rummagene, which extracts columns of genes from supplementary tables. Genes are given as human symbols even where the study used another organism, and not in the table's order.

Genes (18): ACTB AGR2 AKR1B10 ANXA4 ANXA5 C2 CA2 CLIC1 H4C14 HNRNPA2B1 KLK1 KRT8 LYZ MUC5AC PRSS1 PSIP1 SERPINA1 YWHAE
Column: 1476-4598-9-149.nxml--gene_symbol
Caption: least two-fold in all three PanIN3 juices when compared to normal control juice (Table **2**)  Abnormally elevated proteins identified in PanIN3 juices by quantitative proteomics (by at least two-fold change)AGR2HIST1H2BLYZMUC5ACCA2KLK1ANXA5HIST2H4AANXA4ACTBSERPINA1KRT8PRSS1YWHAEPPIA;LOC654188;PPIAL3PSIP1AKR1B10CLIC1C2HNRNPA2B1

Paper: PMC2893103
